Paper: PMC4183212
Source: Rummagene, which extracts columns of genes from supplementary tables. Genes are given as human symbols even where the study used another organism, and not in the table's order.

Column: v1.xml-Table_1-Gene_symbol
Genes (20): HBEGF, LAMC2, NXPH3, CRISP1, NPY, MMP3, CCL7, PNOC, CCL2, NAMPT, LAMA5, PDYN, VGF, IL11, STC1, LGALS9, TAC1, FGF2, PDGFC, MMP10

Column: v1.xml-Table_2-Genesymbol
Genes (30): VIP, TRH, TFPI2, SERPINE2, FST, TAC1, PCSK1, TAC3, CXCL14, PCSK5, SCG2, NAMPT, INHBA, TGFB2, ADCYAP1, FGF2, TNFSF8, PLAU, VGF, BMP1, CCK, FGF12, NPY, GAL, CALCB, BDNF, SERPINE1, STC1, PLAT, FGF1
